Paper: PMC4124656
Source: Rummagene, which extracts columns of genes from supplementary tables. Genes are given as human symbols even where the study used another organism, and not in the table's order.

Column: CRP2014-216080.nxml--Group
Caption: control group (CG), mean age was 49.7 years, and mean PWVg was 6.5 m/s (**Table 1**)  PWVg in the different postmenopausal women groups and control groupHHCHDHDCCG
Genes (5): CTSG FUT1 HDC HTT TCN1
